Paper: PMC4174523
Gene lists read by software from the paper's tables and supplementary files (Rummagene). Names were converted to human gene symbols, whatever the organism studied; row order is not kept.

Column: pone.0107746.pdf-1-Gene_Symbol
Genes (19): ALDOA ALDOC APOE ATP1A3 CALM1 CAMK2N1 CKB CPE HSP90AA1 HSPA8 MBP NDRG2 RPS24 RPS28 SNAP25 SPARCL1 SYT1 TUBA1B TUBA4A

Column: pone.0107746.s002.xlsx-TableS2-Unnamed_1
Caption: **Table S2**  The complete average FPKM values in active and torpor bat brain. (XLSX)  Click here for additional data file
Genes (1554): AAMP AARS1 AASDHPPT ABCA2 ABCA5 ABCE1 ABHD12 ABHD16A ABHD8 ABI1 ABITRAM ACADM ACADVL ACE ACHE ACOT7 ACSL3 ACSL4 ACTB ACTG1 ACTL6B ACTR10 ACTR1B ACTR2 ACTR3 ADAM11 ADAMTS4 ADD2 ADD3 ADGRL2 ADGRL3 ADNP ADRM1 ADSS2 AFF3 AFF4 AFG3L2 AFTPH AGGF1 AGPAT5 AGT AGTPBP1 AHCYL1 AHCYL2 AIFM3 AIMP1 AJM1 AKAP11 AKAP6 AKIRIN1 ALCAM ALDOA ALDOC AMY2A ANAPC11 ANK3 ANKHD1 ANKIB1 ANKMY2 ANKRD11 ANKRD12 ANKRD13C ANKRD17 ANKRD34B ANKRD7 ANKS1B ANTKMT AP1B1 AP2A1 AP2M1 AP3B2 AP3S1 APBA2 APBB1 APC API5 APLP1 APOD APOE APP APPBP2 APPL1 AQR ARF4 ARF5 ARFGEF1 ARGLU1 ARHGAP26 ARHGAP5 ARHGEF25 ARID4A ARID4B ARIH1 ARL1 ARL14EP ARL6IP1 ARPC4 ARPP19 ASAP2 ASH1L ASTN2 ATAD1 ATF7IP ATG12 ATOX1 ATP11B ATP13A2 ATP1A3 ATP1B2 ATP1B3 ATP2A2 ATP2B1 ATP2C1 ATP5F1B ATP5MJ ATP6AP1 ATP6AP2 ATP6V0B ATP6V0C ATP6V0D1 ATP6V0E2 ATP6V1A ATP6V1C1 ATP6V1F ATP8A1 ATRN ATRX ATXN3 AVL9 AVP AVPI1 AZIN1 B2M B3GALNT1 BAG4 BANF1 BASP1 BCAM BCAN BCKDK BCLAF1 BGN BICD1 BIRC2 BLTP1 BLTP3B BNIP3 BNIP3L BOP1 BPNT2 BPTF BRAF BRD10 BRSK1 BRWD1 BSG BTBD1 BTBD3 BTBD8 BTF3L4 BTRC BZW1 C11orf58 C12orf76 C1GALT1 C1QL4 C1QTNF4 C5orf15 C5orf24 C6orf62 CA8 CAB39 CAB39L CACNA2D1 CACNB4 CACNG7 CACYBP CADM1 CADM3 CADM4 CALB2 CALM1 CALY CAMK2N1 CAMK2N2 CAMSAP2 CAMTA2 CAND1 CANX CAP2 CAPNS1 CAPZA2 CARS1 CBLN1 CBLN3 CBX3 CCAR1 CCDC88A CCP110 CCPG1 CCSER2 CCT2 CCT6A CCT8 CD164 CD47 CD81 CD99L2 CDC16 CDC37L1 CDC42 CDC50A CDC5L CDH13 CDH2 CDIP1 CDK14 CDK16 CDK17 CDK5 CDK5R1 CDK5R2 CDKL4 CDKL5 CDV3 CEND1 CEP350 CERK CERT1 CFAP36 CFL1 CGGBP1 CHCHD10 CHD9 CHGA CHMP1B CHMP2A CHMP2B CHMP5 CHN1 CHORDC1 CHUK CHURC1 CIPC CIRSR CKB CKMT1A CLCN3 CLEC12A CLEC3B CLIC4 CLINT1 CLIP1 CLIP3 CLPX CLSTN3 CLU CMAS CMPK1 CMTM4 CMTM5 CNBP CNKSR2 CNOT7 CNP CNR1 CNTFR COA3 COASY COPB2 COPE COPRS COPS2 COPS4 COPS5 COQ10B CORO1A CORO1B CORO2B COX4I1 COX5A COX5B COX6A1 COX7A2 COX8A CPD CPE CPEB2 CPEB4 CPNE6 CREBL2 CRIP2 CRMP1 CRYAB CSDE1 CSNK1A1 CSNK2A1 CSNK2B CSRP1 CTR9 CTSA CTSD CTSF CTTNBP2 CUEDC2 CUL3 CUL5 CWC15 CYB5R3 CYC1 CYCS CYLD CYP51A1 CYRIA CYRIB CYTH2 DAD1 DAP3 DAPK3 DBNL DCAF13 DCDC2 DCTN1 DCTN3 DCTN6 DCUN1D1 DDB1 DDHD2 DDT DDX1 DDX18 DDX3X DDX5 DENR DHRS7 DHX30 DHX57 DICER1 DLD DLG2 DLG4 DLGAP1 DMTN DMXL2 DNAJA1 DNAJA2 DNAJB4 DNAJB9 DNAJC15 DNAJC2 DNAJC21 DNAJC6 DNAJC7 DNM1 DNTTIP2 DOCK10 DPM2 DPP8 DPY19L1 DPY19L4 DRAP1 DST DSTN DUSP12 DUSP3 DYNC1LI1 DYNLRB1 DYNLT3 EAF1 EBAG9 ECH1 ECI1 ECPAS EDF1 EDIL3 EEF1A2 EEF1E1 EEF1G EEF2 EEFSEC EFR3A EHD1 EID1 EIF1AX EIF2B2 EIF2S1 EIF2S2 EIF3A EIF3E EIF3F EIF3G EIF3I EIF3J EIF3K EIF3L EIF3M EIF4A2 EIF4E EIF4G2 EIF4G3 EIF4H EIF5 EIF5A EIF5B EIF6 ELMO1 ELOC ELOVL4 EMC2 EMC3 ENC1 ENHO ENO1 ENO2 ENOPH1 ENPP4 EPB41L3 EPC2 EPHA4 EPM2AIP1 EPN1 ERGIC3 ERLEC1 ESD ETF1 EXOC5 FAAH FABP7 FAHD2A FAIM2 FAM107A FAM120A FAM131B FAM168B FAM169A FAM171B FAM204A FAM3C FAR1 FBN3 FBXL3 FBXO11 FBXO2 FBXO33 FBXO34 FBXO44 FBXW7 FEM1B FGF1 FGF12 FGF13 FGFR3 FKBP3 FKBP4 FKBP8 FLYWCH1 FN3K FNDC3A FOXG1 FOXP4 FOXRED1 FRRS1L FUBP1 FXYD3 FXYD7 G3BP2 G6PD GABARAPL2 GABBR1 GABPB1 GABRA1 GABRA2 GABRA4 GABRB3 GABRD GABRG2 GAD2 GADD45GIP1 GALNT17 GCC2 GCDH GCLM GDA GDAP1 GDE1 GDI1 GDI2 GET3 GGH GGNBP2 GGT7 GJA1 GLO1 GLOD4 GLRB GLS GLUD1 GLUL GM2A GMFB GNAI1 GNAL GNAO1 GNAQ GNG10 GNG13 GNG3 GNL1 GNL3 GNPTAB GOLGA4 GOLGA7B GOLM2 GOPC GP1BB GPATCH11 GPBP1 GPD2 GPI GPM6A GPM6B GPR155 GPR22 GPR37L1 GPRASP3 GPSM1 GPX1 GPX3 GPX4 GRB2 GRHPR GRIA4 GRIN1 GRK2 GRM5 GRSF1 GSK3B GSKIP GSPT1 GSTK1 GSTM1 GSTP1 GTF2B GTF3C3 GUCY1A1 GUK1 H1-10 H3-3A HACD3 HBA2 HBD HBS1L HCN2 HDAC2 HDGFL3 HDLBP HECTD1 HEPN1 HERC1 HGS HIF1A HIGD1A HINT1 HINT3 HIPK3 HIVEP2 HLA-A HMGB1 HMGCR HMGCS1 HMGN1 HMGN3 HMOX2 HNRNPA1 HNRNPA3 HNRNPH1 HNRNPH2 HNRNPK HNRNPLL HNRNPR HOMER1 HOMER3 HOPX HP1BP3 HPCAL4 HR HSBP1 HSDL1 HSP90AA1 HSP90B1 HSPA13 HSPA4 HSPA4L HSPA5 HSPA8 HSPA9 HSPB6 HSPD1 HSPH1 HTATSF1 HTRA1 IBTK IDE IDH3B IDH3G IFITM10 IFRD1 IFT27 IFT57 IGIP IK IL16 IL6ST IMPA1 INA INPP5A INPP5F INPP5J INTS6 IPO13 IPO5 IPO7 IPO8 ISCA1 ITCH ITFG1 ITGB1 ITIH1 ITIH3 ITM2C ITPRID2 ITSN1 JAK1 JMJD1C KAT2B KAT6A KCNAB2 KCNJ12 KCNT1 KCTD16 KCTD3 KGD4 KIAA0753 KIDINS220 KIF1B KIF21A KIF2A KIF3A KIF5A KIF5B KIF5C KLC2 KLHDC10 KLHL11 KLHL2 KLHL32 KLHL5 KLHL8 KLK6 KMT2C KPNA1 KPNA3 KPNA4 KRAS KTN1 LAMP1 LAMTOR2 LAPTM4A LARP4 LCAT LEO1 LGALS8 LGI2 LIMK1 LMBRD1 LMBRD2 LMO4 LMO7 LNPK LPGAT1 LRFN5 LRP11 LRP12 LRP3 LRPPRC LSAMP LSM14A LUC7L2 LUC7L3 LXN LY6E MACF1 MACO1 MAF1 MAG MAGED4B MAGEH1 MAN1B1 MAP1B MAP1LC3A MAP1LC3B MAP2 MAP3K10 MAP4K3 MAPK1 MAPK10 MAPK3 MAPK6 MAPK8 MAPK8IP1 MAPK8IP2 MAPK8IP3 MAPK9 MAPRE2 MAPRE3 MATCAP2 MATR3 MBD2 MBOAT2 MBP MCFD2 MCL1 MDH1 MDH2 MDM2 MED13L MED23 MED24 MED4 MEGF9 METAP2 METTL5 METTL9 MFAP1 MFF MFGE8 MFSD6 MGAT4A MGST3 MIA2 MIB1 MICOS13 MIER1 MIF MMADHC MMD MOB4 MORF4L2 MROH1 MRPL11 MRPL12 MRPL27 MRPL42 MSMO1 MT2A MTCH1 MTCL3 MTMR6 MTPN MTREX MTSS2 MTURN MYCBP2 MYG1 MYH10 MYL6 MYL9 MYO5A MYT1 MZT1 NAA10 NAA20 NAA50 NACA NAE1 NAP1L1 NAP1L3 NAPB NAPG NARS1 NBEA NBN NCAM2 NCDN NCEH1 NCKAP1 NCOA1 NCOA7 NCOR1 NDFIP2 NDN NDRG2 NDUFA13 NDUFA5 NDUFA7 NDUFB11 NDUFB2 NDUFB7 NDUFS1 NDUFS2 NDUFS3 NDUFS6 NDUFS7 NDUFS8 NDUFV1 NEBL NECAB1 NECAB2 NEFM NEGR1 NEMF NFAT5 NFE2L1 NFYB NHERF2 NICOL1 NIFK NIPA1 NIPSNAP2 NKAIN4 NKRF NME2 NNAT NOL11 NOL7 NOL8 NOP53 NPDC1 NPM1 NPY1R NR1D1 NR1D2 NR3C1 NRCAM NREP NRIP2 NRXN1 NSA2 NSD3 NSF NSMF NSRP1 NTRK2 NUCKS1 NUCLEOLIN NUDT19 NUDT4 NUMA1 NUP98 OAT OCIAD1 ODF2L OGA OGDH OGFOD2 OGFRL1 OGT OLFM1 OMG OPA1 ORC4 OSBPL1A OSBPL8 OSBPL9 OTUB1 OTUD6B OXR1 OXT PAFAH1B1 PAFAH1B2 PAFAH1B3 PAICS PAIP1 PAIP2 PANX2 PAPOLA PAPSS1 PAQR6 PAWR PC PCDH20 PCDH7 PCDHGC3 PCMT1 PCNP PCNX1 PCP2 PCP4 PCYT2 PDCD10 PDCD4 PDCD5 PDCD6IP PDE1A PDE4D PDIA3 PDIA6 PDK1 PDK2 PDLIM4 PDP1 PDRG1 PDS5A PDXP PEG10 PEG3 PELI1 PER1 PFDN4 PFDN5 PFKL PFKM PFKP PFN1 PFN2 PGM2L1 PGP PGRMC1 PGRMC2 PHAX PHB2 PHC3 PHF3 PHF5A PHGDH PHPT1 PHTF2 PHYHIP PHYHIPL PIAS1 PIGT PIK3CA PIK3R1 PINK1 PIP4K2A PITPNB PITPNM1 PJA2 PKM PKP4 PLAA PLCB1 PLCB3 PLCL2 PLEKHB1 PLEKHB2 PLPP3 PLPPR4 PLXDC1 PLXNC1 PNISR PNKD PNMA1 PNMA2 PNMA8B PNN PNPLA7 PNRC2 POLR2K POLR3H POMP PPA1 PPFIA3 PPIA PPID PPIG PPIP5K2 PPM1B PPM1E PPP1CB PPP1CC PPP1R14A PPP1R17 PPP1R1B PPP1R2 PPP1R9A PPP2CB PPP2R1A PPP2R2A PPP2R2B PPP2R5C PPP2R5E PPP3CA PPP3CB PPP3CC PPP3R1 PPP4R2 PPP4R3B PPP4R4 PPP5C PQBP1 PRDX2 PRDX5 PRDX6 PRELID3B PREPL PRICKLE2 PRKACB PRKAR2B PRKCE PRKCG PRKCSH PRKCZ PRMT2 PRNP PRODH PRP4K PRPF40A PRPF6 PRRT2 PRUNE2 PSAT1 PSIP1 PSMA3 PSMB3 PSMB4 PSMB5 PSMC4 PSMC6 PSMD12 PSMD13 PSMD14 PSMD3 PSMD8 PSME1 PSME4 PTEN PTGES3 PTGR2 PTMA PTN PTOV1 PTP4A1 PTP4A2 PTPA PTPN11 PTPN2 PTPN4 PTPRA PTPRN PUF60 PUM2 PVALB PYGM PYROXD1 QKI R3HDM1 RAB10 RAB11A RAB11B RAB11FIP2 RAB12 RAB14 RAB18 RAB1A RAB1B RAB22A RAB27B RAB2A RAB31 RAB3A RAB3GAP1 RAB4B RAB5A RAB6A RAB6B RABAC1 RABEP1 RABGAP1L RAC1 RACK1 RAD21 RAD23B RALA RALGAPA1 RALGAPB RALY RANBP9 RANGAP1 RAP1A RAP1B RAPGEF2 RAPGEF5 RASGEF1B RASGRF1 RASGRP1 RB1CC1 RBBP6 RBM25 RBM26 RBM39 RCN2 REEP1 REEP5 RETREG1 RFK RGPD6 RHBDD2 RHEB RHOT1 RLIM RNASEK RND1 RNF11 RNF13 RNF141 RNF168 RNF187 RNF208 RNMT RNPC3 ROCK2 ROGDI ROMO1 RPH3A RPL10 RPL11 RPL15 RPL18A RPL23 RPL26 RPL27A RPL28 RPL29 RPL3 RPL31 RPL36 RPL38 RPL4 RPL7A RPL8 RPL9 RPLP1 RPLP2 RPS13 RPS14 RPS16 RPS19BP1 RPS20 RPS23 RPS24 RPS26 RPS27 RPS28 RPS3 RPS3A RPS4X RPS6KA4 RPS6KC1 RPS9 RPSA RSF1 RSL1D1 RSL24D1 RSRC2 RTF1 RTN3 RTN4 RUFY3 RUSC1 RUSC2 RYBP S100A1 SACM1L SALL2 SAR1A SARAF SAT2 SBDS SC5D SCARB2 SCD5 SCFD1 SCG2 SCG3 SCHIP1 SCN3A SCOC SCYL2 SDCBP SDHA SDHAF4 SDHC SEC11C SEC23A SEC62 SEC63 SEL1L SELENOW SEMA6C SEMA7A SENP5 SENP6 SERBP1 SERF2 SERINC1 SERPINI1 SESN3 SET SEZ6 SEZ6L2 SF3A1 SF3A2 SF3B1 SFPQ SFXN1 SGCB SGIP1 SGK1 SGTB SH3BGRL3 SHANK1 SHF SHOC2 SIRPA SIRT2 SKI SLBP SLC12A1 SLC14A1 SLC17A7 SLC1A1 SLC1A2 SLC1A3 SLC1A6 SLC22A17 SLC24A2 SLC25A11 SLC25A23 SLC25A3 SLC25A36 SLC25A46 SLC25A51 SLC25A6 SLC2A13 SLC30A4 SLC30A5 SLC30A9 SLC33A1 SLC35B4 SLC35F5 SLC39A10 SLC39A6 SLC3A2 SLC4A10 SLC4A1AP SLC4A3 SLC4A7 SLC6A11 SLC6A15 SLC6A9 SLC71A1 SLC7A10 SLC7A11 SLK SLTM SLU7 SMAP1 SMARCA5 SMARCE1 SMG1 SMIM14 SNAP25 SNAP29 SNAP91 SNAPC1 SNCB SNCG SND1 SNN SNRNP200 SNRNP25 SNRNP48 SNRPD2 SNRPF SNX10 SNX14 SNX17 SNX2 SNX25 SNX3 SNX4 SNX6 SOD2 SOD3 SON SORT1 SOX2 SP3 SPAG9 SPARCL1 SPART SPIN1 SPIRE1 SPOCK2 SPOCK3 SPR SPRYD3 SPRYD7 SPTAN1 SPTBN1 SPTBN2 SRP19 SRP54 SRP72 SRP9 SRPK2 SRRM3 SRSF10 SRSF11 SRSF6 SRSF7 SSU72 SSX2IP ST13 ST3GAL3 ST6GALNAC6 ST8SIA3 STAG2 STARD10 STAT1 STAU2 STIM2 STMN2 STMN3 STRBP STRN3 STT3B STUB1 STX12 STX1B STX7 STXBP5 SUB1 SUCLA2 SUCLG1 SULT4A1 SUMO1 SUMO2 SUPT16H SYAP1 SYN1 SYNCRIP SYNE1 SYNJ1 SYNPR SYP SYT1 SYT11 SYT2 SYT4 SYTL2 TAC1 TACC1 TAF13 TAF9 TANC2 TARS1 TAX1BP1 TBC1D10B TBC1D15 TBC1D23 TBCB TBCD TBL1XR1 TCAF1 TCEA2 TCEAL4 TECR TERF1 TEX2 TFRC THAP12 THOC7 THY1 TIGAR TIMM50 TIMP4 TIPRL TKT TLK1 TLK2 TM9SF2 TM9SF3 TMED10 TMED2 TMED4 TMEFF1 TMEM106B TMEM109 TMEM119 TMEM145 TMEM147 TMEM160 TMEM181 TMEM47 TMEM50A TMEM52 TMEM59L TMEM87A TMOD2 TMX2 TMX4 TNK2 TNPO1 TOM1 TOMM20 TOMM5 TOMM7 TOMM70 TOP1 TOP2B TOPBP1 TOR1AIP1 TP53I11 TPI1 TPM1 TPM3 TPPP3 TPR TRAPPC11 TRAPPC5 TRAPPC8 TRARG1 TRIM2 TRIM3 TRIM37 TRIR TRPC1 TSC2 TSC22D3 TSLIG1 TSNAX TSPAN13 TSPAN3 TSPYL2 TTC19 TTC3 TTC9B TTYH2 TUBA1B TUBA4A TUBB TUBB4A TUBG1 TUFM TUSC3 TUT4 TVP23B TWF1 TXNL1 TYW5 UBA1 UBA2 UBA6 UBC UBE2A UBE2B UBE2D3 UBE2H UBE2K UBE2M UBE2V2 UBL3 UBL5 UBQLN1 UBR1 UBR2 UBR3 UBXN4 UCHL3 UCHL5 UCP2 UGCG UGDH UGP2 ULK2 UNC119 UPF2 UPF3A UPF3B UQCC2 UQCR10 UQCRB UQCRC1 UQCRQ USF2 USO1 USP1 USP12 USP15 USP16 USP25 USP32 USP33 USP34 USP46 USP47 USP7 USP9X USP9Y VAMP4 VAPA VBP1 VEGFB VEZF1 VGF VPS13A VPS28 VPS29 VPS35 VPS51 VSTM2A VTA1 WAC WASF1 WASHC2C WASL WDFY3 WDR26 WDR43 WDR47 WSCD2 WWC2 XPOT YES1 YIPF4 YME1L1 YPEL3 YWHAB YWHAG YWHAQ ZBTB38 ZC3H15 ZDHHC17 ZFR ZFYVE27 ZHX1 ZIC1 ZMIZ2 ZMYM2 ZMYM5 ZMYND11 ZNF106 ZNF219 ZNF292 ZNF365 ZNF385A ZNF510 ZNF638 ZNF706 ZNF711 ZRANB2 ZYG11B
